Paper: PMC11294114
Gene lists read by software from the paper's tables and supplementary files (Rummagene). Names were converted to human gene symbols, whatever the organism studied; row order is not kept.

Column: Table_1.XLSX-DEGs_orthologs_CX_TSnt_vs_WTnt-Gene_ID_HSA
Genes (125): NAPEPLD, SEC24D, TBXAS1, EMILIN2, MPC1, SCAF8, RPE65, FANK1, RBL1, APOC1, CFAP298, CAPZA1, CBR3, LRBA, MAPK4, SMAD4, TMEM183A, TIAM1, C4A, PCDHGB1, SYNJ2, DYNLT1, ARID1B, RPS3A, GBP6, HUNK, TFB1M, RCAN1, TMEM50B, ATP5PO, BICRAL, RIPK4, PTGER2, LTN1, TMEM181, NAAA, B3GALT5, SYNJ1, CRYZL1, IL10RB, IDUA, KDM4D, SERPINA3, SON, TAGAP, VPS26C, PCDHGA8, BRWD1, SHC4, HEMK2, TTC3, RSPH3, ZBTB21, SERAC1, C4B, ENOX2, IFNAR2-IL10RB, SLC8A3, IKBKG, RNASET2, SLC5A3, CBR1, ZNF605, MXD4, COQ2, MYL4, HMGCS2, CRISPLD1, OMP, CCT8, TULP4, ZNF516, RBM3, VIL1, IFNAR2, IFNGR2, DNAH1, ZDHHC14, E2F2, PRDM15, CFAP298-TCP10L, ITSN1, PMS1, CTSS, GABPA, GTF2H5, PSMG1, HLCS, SNX9, MIS18A, USP16, TIAM2, ALG14, ATP5PF, TMEM242, EZR, MRPS6, DYRK1A, C2CD2, BACH1, RFX5, MRPL39, SOD1, DTYMK, ZRANB3, DSCAM, DNAJC28, C9orf50, RPS6KA2, DONSON, SETD4, SFT2D1, JAM2, ETS2, SYT14, ARMCX3, C11orf71, PCDHGB6, APP, CDK5R2, IFNAR1, ZFHX4, KCNJ6, GART, RWDD2B

Column: Table_1.XLSX-DEGs_orthologs_CX_TSnt_vs_WTnt-Gene_name_HSA
Genes (124): TULP4, COQ2, LTN1, RCAN1, E2F2, RPE65, MPC1, CFAP298-TCP10L, SLC5A3, KDM4D, MRPS6, HUNK, CRYZL1, GTF2H5, MRPL39, SMAD4, TIAM1, SCAF8, HMGCS2, RBM3, DNAJC28, CBR1, ARMCX3, PMS1, CDK5R2, BRWD1, DSCAM, EMILIN2, DONSON, PCDHGA8, JAM2, MXD4, SYT14, ZRANB3, PTGER2, DTYMK, ZDHHC14, SNX9, C4B, TTC3, SHC4, BICRAL, TMEM181, NAPEPLD, SFT2D1, GABPA, MYL4, CRISPLD1, DNAH1, SERAC1, DYRK1A, PSMG1, MIS18A, VIL1, HLCS, TMEM242, DYNLT1, USP16, ZNF605, EZR, CTSS, PCDHGB1, MAPK4, SOD1, ETS2, ATP5PO, ITSN1, IFNAR2, APOC1, SYNJ1, FANK1, TMEM50B, C4A, IFNGR2, PCDHGB6, BACH1, TFB1M, B3GALT5, IFNAR1, TAGAP, NAAA, RPS3A, LRBA, TMEM183A, SERPINA3, TBXAS1, PRDM15, CBR3, HEMK2, ZFHX4, TIAM2, GBP6, RSPH3, ZNF516, C9orf50, OMP, CFAP298, GART, APP, SLC8A3, KCNJ6, ARID1B, RBL1, VPS26C, ENOX2, ATP5PF, CCT8, IDUA, SETD4, CAPZA1, C2CD2, RNASET2, SYNJ2, RWDD2B, IL10RB, RPS6KA2, RIPK4, C11orf71, ZBTB21, RFX5, SEC24D, SON, IKBKG, ALG14

Column: Table_1.XLSX-DEGs_orthologs_HS_TSnt_vs_WTnt-Gene_ID_HSA
Genes (272): GCLC, ATP5PO, SLC15A4, CEBPD, TULP4, JAM2, CAGE1, PLCXD1, CHIA, MTFR1, C9orf50, ADAMTS3, CCDC18, ACAN, OLIG2, MRPS6, NDUFAF6, CDKL3, SETD4, RWDD2B, PLSCR1, PDE10A, ETS2, NAAA, FBL, SHFL, RSAD1, TRIM59, IFNGR2, DACH1, GLT1D1, CTSS, C2CD2, PLCL2, LRBA, ATP5PF, PCDHGA8, CFAP52, GRIK1, HBA1, IFNAR1, ZBTB21, FNDC1, RORC, FASTKD5, SBSPON, PCK2, H2AC20, GDF10, KCNJ6, HLCS, BACE2, ISOC2, MX1, R3HCC1L, SCN4B, YY1AP1, SLC25A20, EPHA10, CRYZL1, HTR3A, DOP1B, CORO1C, TLE1, ZDHHC14, ZNF605, DBP, UGDH, MAPK3, SEC24D, ZNF146, LRRIQ1, SCAF8, RCAN1, ANGPTL4, CHAF1B, MARCKSL1, SMIM5, SMIM11, CBS, ABHD14B, RFX5, CCT8, SELENOV, HBA2, SLC27A3, ZSCAN21, SOX12, HACD4, TFB1M, SYNJ2, ARPIN-AP3S2, WARS2, PAXBP1, RSPH3, DOC2A, ALPK1, LOC102723553, RPS6KA2, ZNF367, GPLD1, MRPS25, SOWAHC, WFS1, THBS4, SNX9, LTN1, SLC33A2, PIGP, SLC39A4, ARID1B, IFI44, RIPK4, SERAC1, CAPN6, PCDHB5, CYB5R1, RAB38, FAM161A, NEUROG2, HEMK2, DNAJC28, CFAP298-TCP10L, SEPHS2, MIA, DIPK2A, URB1, CEP15, DTX3L, ITGA7, GART, TMEM181, SOD1, PIM3, LDAF1, RPS3A, GBP6, TOR3A, LONP2, TMED5, BST2, MXD4, IGFN1, NEUROD2, ATP10D, ZNF516, BRWD1, USP16, B3GALT5, LGR6, RHBDL3, DYRK1A, THEM4, GAK, PSMD9, SYT2, EPHA7, KALRN, HFM1, LCA5L, CA14, HMGCS2, TTC3, TCF20, BTBD8, DSCAM, DYNLT1, CFAP298, KIFC3, UCMA, CHORDC1, ZNF644, ARPIN, SDAD1, BCHE, MATR3, SFT2D1, ADAMTS1, RETREG1, APP, TMEM41B, MED13L, TUFT1, MRPL39, TUBA8, SYTL3, MIS18A, BFSP2, SQLE, PSMG1, NT5DC2, CAPZA1, SGCB, GSN, SLC12A4, S100A10, IL10RB, PCDHGA11, OSTF1, CPSF6, PARN, RGS12, CLN5, ZBTB1, MPC1, CBR1, CFAP263, PLPP1, H2AC18, IFNAR2, SLC60A1, SLC22A5, MORC3, EZR, CLIC6, IFNAR2-IL10RB, TMEM242, LOC102724560, SAMD9L, NPR1, LGALS3, HSD17B11, SLC5A3, CLU, RNASET2, CPN1, VPS26C, GATC, XPA, SYNJ1, C6orf118, ADAMTS5, CCDC9, COQ2, FDFT1, PCDHB2, ITSN1, GTF2H5, CBR3, PKD2, NET1, SLC49A3, EPCIP, FAM50A, KCNAB3, PCOLCE2, PMP22, DEAF1, NNMT, LCT, SLC16A6, DONSON, TTF2, GSTM2, ZPLD1, CCDC157, PRDM15, P3R3URF-PIK3R3, TAGAP, DNAH1, TMEM179B, ITK, BACH1, TMEM50B, GABPA, RBM3, KCNH3, PIK3R3, LY6E, TIAM2, PLBD1, GON4L

Column: Table_1.XLSX-DEGs_orthologs_HS_TSnt_vs_WTnt-Gene_name_HSA
Genes (269): SLC25A20, CFAP298-TCP10L, SHFL, MRPL39, ISOC2, RCAN1, TMEM242, HMGCS2, TMEM179B, ZSCAN21, SMIM11, HSD17B11, SEPHS2, TMEM41B, LONP2, RNASET2, HEMK2, ZBTB21, SDAD1, TMEM181, URB1, BRWD1, HACD4, SCN4B, BACH1, LCT, DTX3L, NEUROD2, HTR3A, C2CD2, PAXBP1, EZR, PLCXD1, DOC2A, PKD2, PCDHGA11, OSTF1, ANGPTL4, NNMT, FAM50A, RETREG1, USP16, P3R3URF-PIK3R3, HLCS, DIPK2A, PDE10A, SBSPON, ITSN1, ITGA7, TAGAP, SOX12, TUFT1, LDAF1, PLBD1, GATC, EPCIP, SFT2D1, GSTM2, ZNF644, PARN, GON4L, DEAF1, ETS2, IFNAR1, CCDC9, PCK2, PRDM15, MARCKSL1, CFAP263, CFAP52, SLC27A3, SNX9, NPR1, SLC60A1, MRPS25, TRIM59, MATR3, IFNAR2, TMED5, PMP22, GBP6, B3GALT5, ALPK1, LGALS3, PIGP, HBA1, MORC3, SGCB, DONSON, FNDC1, ADAMTS5, SERAC1, IGFN1, ZNF516, PCOLCE2, RWDD2B, SCAF8, ZNF605, ATP5PO, UCMA, SLC15A4, CDKL3, CCDC157, SLC16A6, LRRIQ1, MIA, ARID1B, S100A10, EPHA10, SYNJ1, DACH1, GART, MAPK3, R3HCC1L, BACE2, BFSP2, LGR6, OLIG2, CAPN6, KIFC3, KCNH3, LY6E, PCDHGA8, ADAMTS1, HFM1, RGS12, CBR3, SLC22A5, CRYZL1, XPA, CTSS, SEC24D, SQLE, DYNLT1, NAAA, DNAH1, PSMD9, SLC5A3, JAM2, C6orf118, SYTL3, CCT8, GCLC, CCDC18, SAMD9L, NEUROG2, BTBD8, MXD4, PLCL2, RSAD1, PCDHB2, ADAMTS3, CHAF1B, CLN5, CHORDC1, RSPH3, SLC33A2, GRIK1, CA14, SOD1, ACAN, FBL, SETD4, PLSCR1, LCA5L, LRBA, PIK3R3, PLPP1, SLC49A3, RHBDL3, H2AC18, MX1, FAM161A, RBM3, GSN, ARPIN, CPN1, MIS18A, IFI44, ABHD14B, ITK, TULP4, RFX5, ATP10D, DSCAM, CBR1, RORC, YY1AP1, BCHE, TCF20, GTF2H5, WFS1, TOR3A, PIM3, ARPIN-AP3S2, EPHA7, SELENOV, MTFR1, GABPA, DBP, NT5DC2, COQ2, RIPK4, NDUFAF6, TIAM2, CAGE1, TLE1, CLU, WARS2, APP, GAK, DNAJC28, ZPLD1, CLIC6, FDFT1, TTC3, CYB5R1, ZNF146, ZNF367, RAB38, PSMG1, SYNJ2, IFNGR2, CHIA, TTF2, FASTKD5, TUBA8, DYRK1A, UGDH, GPLD1, RPS6KA2, SOWAHC, HBA2, TFB1M, MED13L, C9orf50, TMEM50B, CFAP298, CEP15, KCNJ6, SLC12A4, CAPZA1, CPSF6, SLC39A4, KALRN, VPS26C, DOP1B, KCNAB3, THEM4, CORO1C, ZBTB1, GDF10, BST2, H2AC20, SYT2, GLT1D1, IL10RB, RPS3A, CBS, MPC1, SMIM5, ZDHHC14, MRPS6, ATP5PF, PCDHB5, CEBPD, NET1, THBS4, LTN1

Column: Table_4.XLSX-DEGs_orthologs_CX_TSt_vs_TSnt-Gene_stable_ID_1; Table_4.XLSX-DEGs_orthologs_CX_TSt_vs_TSnt-Gene_name_1
Genes (44): AKR1B10, ELOVL3, FUT1, CD3G, TMC5, DPEP1, ABHD12B, KLK2, DSC2, CCDC188, KRT6B, ACSM1, BNIPL, TGM5, KLK3, TTR, S100A14, ECI2, ANKRD22, LHX4, DUOX1, POLD4, SI, CD70, C3orf49, KRT6A, LAX1, RTL3, TNNT3, CA9, CCDC180, KLK1, OR5V1, LYPD2, KRT6C, TRIM29, LRIT3, HPSE2, PIMREG, ADGRF1, ISM2, ELF3, SLC25A43, SLC3A1

Column: Table_4.XLSX-DEGs_orthologs_CX_WTt_vs_WTnt-Gene_stable_ID_1; Table_4.XLSX-DEGs_orthologs_CX_WTt_vs_WTnt-Gene_name_1
Genes (79): AQP3, MGARP, S100A14, ASPRV1, TTN, DHRS9, GPR141, GFY, APOL3, ALDH3A1, TULP2, EID3, PAX5, DMBT1, APOL4, CYP2A7, ZNF385C, APOL2, CXCL11, CIROP, POF1B, SPMAP2, AQP5, IQCH, KRT6C, ADGRF1, PVRIG, TBX22, NPB, UBE2C, ITIH4, KRT15, CYP2A13, OXT, CALML3, OOEP, SLC22A1, ATP2A1, SPN, DUOXA1, BRCC3, AKR1B10, KRT6B, PLET1, NAPSA, CDH26, PSCA, TNNT3, EHF, INSL5, SLFN14, CIMIP2A, CYP2A6, UGT2A1, APOL1, CNGA2, HOXB3, FRAT1, KCNMB3, PRSS27, S100A5, EPB42, REC114, CLDN4, ELF3, ABHD12B, TBX21, C16orf86, CKM, SLC28A3, TACSTD2, MUC5AC, CHRNB4, KRT19, GPR82, STOML3, KRT6A, ZNF627, ZFP91

Column: Table_4.XLSX-DEGs_orthologs_HP_TSt_vs_TSnt-Gene_stable_ID_1; Table_4.XLSX-DEGs_orthologs_HP_TSt_vs_TSnt-Gene_name_1
Genes (62): LAX1, ADAM21, PRSS3, NEXN, MYL3, ABHD12B, TRAT1, SMIM35, GNG5B, SERPINA1, GLOD5, HCRT, OXGR1, TULP2, PGBDF, PPP1R17, ALDH8A1, STIL, SMPX, TPTE, ABCB11, LHX1, FGF19, CHRNB3, PTGIR, DSPP, SKA1, PRSS1, MGST2, SHBG, SH2D7, AADACL4, PADI6, CLEC2D, GDF7, MYO1A, SOX15, PPM1J, LARGE2, FGF7, TRIM72, PRSS2, SOX30, ARHGEF39, NMUR2, ZMYND15, TPTE2, CHRNA6, OR4E1, FGG, REG4, P2RX2, FGF17, DNAH17, GAL3ST2, SPON2, ODAPH, CDH3, TMEM89, GDPD3, SDS, DRD3

Column: Table_4.XLSX-DEGs_orthologs_HP_WTt_vs_WTnt-Gene_stable_ID_1; Table_4.XLSX-DEGs_orthologs_HP_WTt_vs_WTnt-Gene_name_1
Genes (47): SLC24A5, AURKB, SLC6A5, CYP2A6, CEACAM16, CEACAM21, MYLK4, ARHGAP8, TNIP3, CD300LG, IHH, APOL1, MAGEB6B, ALLC, APOL2, MYO15A, CD28, CYP2A7, TRAT1, BST1, SLC27A6, TAS1R1, GPIHBP1, PRR5-ARHGAP8, MAGEB6, CXCL11, MMP13, OC90, SLC23A1, APOL6, ESPNL, ABHD12B, GDF1, CYP2A13, CACNA1F, MUC5AC, STPG4, ADAMTS19, FPR1, APOL4, CKM, ZAR1L, BAAT, APOL3, NANOS2, MCOLN3, E2F7

Column: Table_5.XLSX-CX_orthologs_rescued_genes-Gene_ID_HSA; Table_5.XLSX-CX_orthologs_rescued_genes-Gene_name_HSA
Genes (53): COQ2, B3GALT5, CRYZL1, CCT8, RBL1, PCDHGB6, ARMCX3, VIL1, RSPH3, UCP2, MYL4, CBR1, RPS3A, MAPK4, TBXAS1, ETS2, APOC1, PMS1, NAPEPLD, EMILIN2, C11orf71, APP, RBM3, ZNF605, CRISPLD1, CBR3, TMEM183A, C4A, SHC4, MXD4, CDK5R2, TFB1M, C4B, FANK1, IKBKG, CAPZA1, C9orf50, IFNAR2, DTYMK, ZBTB21, E2F2, DNAH1, CTSS, GBP6, SLC5A3, ALG14, GART, SMAD4, SLC8A3, SEC24D, SERPINA3, LRBA, OMP

Column: Table_5.XLSX-HC_orthologs_rescued_genes-Gene_ID_HSA; Table_5.XLSX-HC_orthologs_rescued_genes-Gene_name_HSA
Genes (164): GATC, EZR, RSAD1, ANGPTL4, LCT, CTSS, CLN5, TMED5, TIAM2, SOWAHC, NNMT, YY1AP1, ZBTB21, KCNH3, H2AC20, SBSPON, C9orf50, CPN1, CFAP52, PKD2, COQ2, OSTF1, RAB38, H2AC18, TMEM41B, PLCXD1, BTBD8, GSN, MXD4, TUFT1, GAK, SEPHS2, NT5DC2, EPHA7, HBA1, C6orf118, CPSF6, ETS2, GSTM2, OLIG2, DACH1, FBL, BCHE, RORC, CA14, SYTL3, BACE2, PLSCR1, ADAMTS5, SLC60A1, PCK2, CYB5R1, LY6E, LONP2, ISOC2, PCDHB2, TMEM179B, B3GALT5, CEBPD, ARPIN-AP3S2, CORO1C, KALRN, RHBDL3, MIA, MRPS25, RFX5, BFSP2, ITK, XPA, SLC22A5, ZSCAN21, TUBA8, IFI44, ZPLD1, SLC15A4, ITGA7, GPLD1, P3R3URF-PIK3R3, NDUFAF6, PLBD1, ARPIN, PCDHGA11, FAM50A, ADAMTS1, LGALS3, CCDC157, KIFC3, APP, RETREG1, GON4L, CHIA, BST2, SLC25A20, UGDH, CFAP263, ZNF605, DNAH1, SLC49A3, HACD4, HTR3A, RGS12, SMIM5, KCNAB3, DTX3L, PCDHB5, ADAMTS3, GCLC, NPR1, MAPK3, HBA2, PARN, LRBA, PLCL2, SLC27A3, MED13L, NEUROD2, WFS1, FAM161A, ABHD14B, EPHA10, THEM4, LDAF1, CCDC18, PIM3, CCDC9, EPCIP, ACAN, PRDM15, IGFN1, SOX12, RBM3, LRRIQ1, R3HCC1L, THBS4, CLIC6, DBP, SLC33A2, ALPK1, CAPZA1, DOC2A, SCN4B, UCMA, SHFL, CAPN6, FDFT1, SLC12A4, SEC24D, LGR6, SLC39A4, SAMD9L, WARS2, SDAD1, PCOLCE2, HFM1, HSD17B11, PLPP1, SLC16A6, DEAF1, SYT2, CHAF1B, DIPK2A, CHORDC1, PIK3R3, MTFR1

Column: Table_7.XLSX-DEGs_orthologs_CX_TSt_vs_WTnt-Gene_ID_HSA
Genes (143): ATF4, FOS, C1QL1, ZDHHC14, DDIT4, RFX5, RPS6KA2, G3BP1, CEBPB, DYRK1A, COL1A1, CFAP298, DSCAM, DNAJC28, RPE65, SORCS3, RCAN1, SNX9, RIPK4, SPATA1, SYNJ2, ZRANB3, ARC, WDR27, TMEM242, EFNB2, TULP4, ETNPPL, TAGAP, ESR1, SDCCAG8, AMIGO2, RNASET2, ATP5PO, HEMK2, NT5C1A, TIAM1, MRPL39, BACH1, LILRB4, IDUA, ARID1B, SON, MPV17L, SOD1, ADGRF1, GTF2H5, LILRA4, ZFHX4, ITSN1, ECI2, SELENOV, DOP1B, RAG1, NOTCH1, CFAP298-TCP10L, LILRA5, IL10RB, MRPS6, GABPA, MCL1, DTD2, SYNJ1, LILRA6, IFNGR2, SETD4, ATG10, VPS26C, SYT14, RSPH3, MIS18A, C2CD2, PTGS2, PSMG1, CEBPA, WNT16, KDM4D, EZR, KCNJ6, ELF3, BICRAL, ADORA1, DUOXA1, LVRN, ADGRE1, TP53BP2, ATP5PF, CX3CR1, SERAC1, TIAM2, BTG2, TTC3, TMEM181, CAPN2, IQCM, HLCS, ALOX15B, MYOC, MPC1, NCF1, BMP6, JAM2, USP16, CLU, BRWD1, ZNF516, PCDHGB1, SFT2D1, PTGER2, TENT5C, SLC4A1, DONSON, IFNAR2-IL10RB, ENOX2, ABL2, NAAA, ABHD12B, PRDM15, SCAF8, SCAF4, LILRB3, TMEM50B, SLC34A2, PEX11A, ITK, LCN2, KLF2, LTN1, IFNAR1, PCDHGA8, HUNK, RIPOR2, CNTF, CSF1, LILRB5, NPAS4, DYNLT1, ROM1, SVBP, APH1B, HMGCS2, TOR3A, RWDD2B

Column: Table_7.XLSX-DEGs_orthologs_CX_TSt_vs_WTnt-Gene_name_HSA
Genes (142): ETNPPL, ITSN1, USP16, WDR27, DDIT4, ATG10, MRPS6, PRDM15, COL1A1, RSPH3, ATP5PF, PTGS2, NT5C1A, SOD1, ZFHX4, LILRA6, NPAS4, ABL2, IL10RB, SYT14, TULP4, NAAA, RPS6KA2, DOP1B, DSCAM, C2CD2, SYNJ2, VPS26C, ADGRF1, TAGAP, CSF1, ITK, SORCS3, SETD4, BTG2, TIAM2, APH1B, JAM2, RCAN1, ATP5PO, TIAM1, LCN2, ZNF516, SVBP, LILRA5, ECI2, RNASET2, BRWD1, SFT2D1, PTGER2, LILRB5, RWDD2B, SON, DUOXA1, SERAC1, EZR, TTC3, IDUA, ZRANB3, DYRK1A, ELF3, AMIGO2, ATF4, LTN1, ROM1, SELENOV, SLC34A2, HMGCS2, CFAP298, IFNGR2, DYNLT1, SYNJ1, CEBPB, IQCM, PCDHGB1, RIPK4, PCDHGA8, ENOX2, IFNAR1, TENT5C, MIS18A, SCAF8, MRPL39, DONSON, HEMK2, GABPA, KCNJ6, CLU, ARID1B, KDM4D, DNAJC28, NOTCH1, SPATA1, FOS, CAPN2, RFX5, LILRB4, ALOX15B, TMEM242, CFAP298-TCP10L, HLCS, TOR3A, RPE65, GTF2H5, BICRAL, CX3CR1, PEX11A, KLF2, ESR1, ADGRE1, ADORA1, NCF1, DTD2, EFNB2, ARC, RIPOR2, CEBPA, LILRB3, MYOC, TMEM181, BACH1, TMEM50B, WNT16, SLC4A1, CNTF, TP53BP2, RAG1, ZDHHC14, HUNK, LILRA4, SCAF4, MPC1, G3BP1, C1QL1, LVRN, BMP6, MCL1, SDCCAG8, SNX9, ABHD12B, PSMG1, MPV17L

Column: Table_7.XLSX-DEGs_orthologs_HC_TSt_vs_WTnt-Gene_ID_HSA
Genes (205): MRPS6, CCT8, DIS3L, RPS6KA2, EVA1C, IFNGR2, MX1, SLC39A8, CMBL, USP16, ZBTB1, STARD4, CECR2, DPY19L1, VPS26C, GTPBP6, PSMD9, ITSN1, ZNF146, ZDHHC14, GADD45B, H2AC8, CABLES2, RIPK4, TULP4, H2BC18, ABHD12B, TPD52, RPE65, TOR3A, HLCS, DONSON, TRIM59, IQCM, C4orf33, TLE1, COL16A1, GART, TFB1M, PPBP, METTL2A, FASTKD5, MPC1, HEMK2, ST3GAL6, BRWD1, ZFR2, MAP4K2, NAAA, TAGAP, ZNF516, PSMG1, MIS18A, S100A10, CFAP298, DNAJC28, BACH1, ARID1B, TNXB, EIF3J, LTF, MRPL39, IER5L, USP1, SLC38A5, IFNAR2, RWDD2B, SH2D5, PPP1R15A, CYYR1, GAS1, SCAF8, TFR2, ATP8B2, GBP6, TMEM181, DYRK1A, RCAN1, GRIK1, C8orf58, LTN1, MATR3, ATP5PF, HEBP2, ZNF18, C12orf75, MYOC, SERAC1, ENPP6, BFSP1, CBR1, IFNAR1, TCF20, SFT2D1, ATP10D, SGCB, PAXBP1, DSP, ZNF34, CDKL3, DOP1B, SNX9, SELENOV, ANKRD35, ITGB4, CAGE1, SNRPB, GLT1D1, ZNF367, TMEM242, MMEL1, SYNJ1, PCDHB4, RPS3A, UCHL5, BICRAL, SQLE, ATP5PO, TMEM50B, OPTN, MORC3, TET1, CLU, TAX1BP1, CRYZL1, COL1A1, RSPH3, CEBPB, ALKBH1, COL28A1, BTG2, NET1, PCDHGA8, SASS6, CCN6, PIGP, NR4A1, PPP1R3G, JAM2, NEUROG2, ZNF644, CCN1, PDE10A, PMP22, CBR3, LUZP2, CEBPA, CMPK2, SMIM11, CFAP298-TCP10L, CACFD1, TSPAN17, SPINK9, KCNJ6, DDIT4, GTF2H5, SMYD1, CFAP68, FNDC1, LOC102724560, SYT5, JUND, GADD45G, SLC5A3, GABPA, IL10RB, DYNLT1, PTMS, GDF10, UCP3, LCA5L, CBS, TAC3, SLC5A5, SYPL2, FHIT, METTL2B, HINT3, TTF2, TOP2A, TTC3, URB1, SCAND1, NRBP2, LOC102723553, JUNB, ARHGDIG, TNC, HMGCS2, RNASET2, TP53BP2, GGPS1, SLC30A9, CEP15, ITGAL, SETD4, MARCKSL1, SOD1, DSCAM, DPP4, C2CD2, SYNJ2, HUNK, RNF207, IFNAR2-IL10RB

Column: Table_7.XLSX-DEGs_orthologs_HC_TSt_vs_WTnt-Gene_name_HSA
Genes (202): MORC3, ZNF34, SLC39A8, IER5L, C2CD2, ST3GAL6, BICRAL, TNC, PAXBP1, FASTKD5, CBR3, GRIK1, COL28A1, GLT1D1, HINT3, GDF10, PCDHB4, EVA1C, VPS26C, ITSN1, SELENOV, OPTN, NET1, MAP4K2, ABHD12B, COL1A1, BFSP1, S100A10, PSMD9, FNDC1, HUNK, CEBPA, ATP5PF, PTMS, NR4A1, IFNGR2, PSMG1, CAGE1, TPD52, TMEM50B, EIF3J, ATP8B2, SMIM11, ALKBH1, SMYD1, SPINK9, CRYZL1, MRPL39, IFNAR2, ZNF18, DYRK1A, LCA5L, MIS18A, TTF2, SCAND1, ZBTB1, SLC5A3, HMGCS2, CBR1, PDE10A, ANKRD35, DOP1B, RSPH3, UCHL5, MMEL1, SYPL2, CYYR1, MPC1, METTL2B, ATP10D, TNXB, TULP4, MX1, JAM2, CFAP298-TCP10L, H2BC18, GBP6, PPP1R15A, DSP, JUNB, SOD1, RPS3A, TRIM59, TFR2, GABPA, ARHGDIG, TAX1BP1, ZFR2, DNAJC28, CFAP298, URB1, SYNJ2, RNASET2, IL10RB, SFT2D1, COL16A1, MYOC, CEBPB, GAS1, TLE1, USP1, ITGAL, UCP3, HLCS, BRWD1, TFB1M, GTF2H5, SYNJ1, RCAN1, CACFD1, ZDHHC14, SYT5, DPY19L1, SNRPB, DONSON, CDKL3, HEBP2, ZNF644, ARID1B, GADD45G, C8orf58, LTN1, TAGAP, FHIT, SH2D5, SASS6, CMBL, ZNF367, CCT8, GGPS1, TP53BP2, STARD4, CCN6, HEMK2, ZNF516, CECR2, NRBP2, LUZP2, MRPS6, IQCM, TAC3, TSPAN17, CMPK2, NAAA, PIGP, DYNLT1, SGCB, MARCKSL1, TMEM181, CLU, TCF20, ENPP6, SLC30A9, PMP22, C12orf75, USP16, DDIT4, DIS3L, TMEM242, SLC38A5, TOP2A, ZNF146, CABLES2, GTPBP6, PCDHGA8, PPBP, RPS6KA2, SETD4, SCAF8, H2AC8, IFNAR1, METTL2A, CBS, SNX9, RIPK4, LTF, RNF207, ATP5PO, TET1, DSCAM, PPP1R3G, GART, CEP15, ITGB4, JUND, CFAP68, KCNJ6, SQLE, RWDD2B, TOR3A, TTC3, BTG2, SERAC1, BACH1, GADD45B, DPP4, SLC5A5, NEUROG2, CCN1, MATR3, RPE65, C4orf33
